Paper: PMC7982320
Source: Rummagene, which extracts columns of genes from supplementary tables. Genes are given as human symbols even where the study used another organism, and not in the table's order.

Column: PRP2-9-e00748.nxml--CYP
Caption: CYP inhibition potential of 6β‐OH‐2**1**  Inhibition of CYP activities by 6β‐hydroxy‐21‐desacetyl deflazacort (n = 3)No preincubationCYP1A2CYP2B6CYP2C8CYP2C9CYP2C19CYP2D6CYP3A4 (Midazolam)CYP3A4 (Testosterone)
Genes (6): CYP2C9, CYP2C8, CYP1A2, CYP2C19, CYP2B6, CYP2D6
